Gene lists read by software from the paper's tables and supplementary files (Rummagene). Names were converted to human gene symbols, whatever the organism studied; row order is not kept.

Genes (7): SCT, TRPC4, NODAL, DUSP9, TGFBR2, KLF4, CACNA1B
Column: mmc2.xlsx-Reactome_differences_in_SF_E8-Unnamed_6
Caption: together with WAB0069_E8 and WAB0450_SF together with WAB0069_SF followed by analysis of individual lines (**Table S1**)  Table S1. Reactome and DE Genes, Related to Figures 3, S5, and S6Differential expression and functional enrichment analysis (Reactome differences in SF and E8; WAB0069 Reactome differences; WAB0450 Reactome differences; DE genes in SF and E8: 2 lines)

Genes (9): KCNH8, IFT140, CHST13, SLC52A3, ERAP1, ADAM23, SOD3, STAT2, PRKCQ
Column: mmc2.xlsx-WAB0450_reactome_differences-Unnamed_3

Genes (29): KCNH8, WWP2, C12orf56, CHST13, LYPD1, CFAP90, SPINK5, UPK1B, FAM124B, UCN, ADAM23, STPG1, B3GNT9, SIX6, ERAP1, CENPB, SLC25A27, ZNF501, PTPN5, ITPRIP, SOD3, KCNE5, PRRT1, STAT2, FHIP2B, PRKCQ, ZNF211, IFT140, SLC52A3
Column: mmc2.xlsx-DE_genes_in_SF_and_E8_2lines-36_genes_up-regulated_in_WAB0450_SF

Genes (989): TMEM52, MASTL, RNF169, JOSD1, NEU3, TELO2, PRDM4, ZC3HAV1, COX15, KIDINS220, RNF149, RILPL2, BABAM2, PIGN, SLC16A3, ADGRL3, TERF2, YEATS2, ZNF140, LAMA5, G6PD, FBXO46, CGN, WDR59, MAPDA, UBR1, KTI12, MAPK9, CLEC11A, DYRK1A, CPSF7, DNAAF3, CDH8, OSBPL11, S1PR2, EGLN1, TMEM184C, MAP4K3, FAAP100, TMEM43, WNK2, MSI1, GALE, TAF6L, RLN2, ZNF680, STXBP2, DOT1L, SMPD2, ZNF544, NF2, BCAM, CATSPER2, LCOR, PGBD1, FRAS1, WWOX, TBC1D20, ATP8A1, PPP2R3A, SFI1, MRM3, IL17RD, CHMP6, UTP14A, ELP5, IGHMBP2, TRAM2, NBL1, MAP4K1, ZNF598, GRK2, UIMC1, PARD6A, SLC25A21, CCDC171, ERCC2, RCAN2, LIN7A, MED22, PPP3CB, DNAJC30, ERC1, CBX6, PAM, PPP1R21, PLXNA1, CARS2, GTF3C4, PLA2G3, ZNF75A, ABCA7, C9orf72, DUS4L, NAF1, ZNF202, ZBTB2, SYNDIG1, LLGL1, PLK4, YTHDF3, POGK, GATAD2A, PROM1, TMEM53, PLCD1, RMND1, HSDL2, TINF2, PGAP4, LSAMP, MFHAS1, HEMK1, TGDS, SORL1, THAP5, PRKG1, YTHDF1, RNF123, DRAXIN, RMP64, AP1M1, PRKCZ, RGS14, IGF2R, PITPNA, MUC12, NDUFS2, THRA, CELF5, PSME4, PPP1R1B, KLF4, SLC38A9, TMEM129, LDLR, TSPAN14, PWWP2B, CCDC174, MMP15, ZFP14, PELI1, KIF13A, ERCC6L, DRC4, CPT1C, CAPRIN2, PRODH, PIGW, CSPP1, SLC12A2, POLR1C, EXOC1, GSS, STARD4, DBT, PRSS16, MAST2, DHX32, MTHFSD, DTNB, STEAP1, CTSH, B3GNT7, ORAI3, GK, DHX57, SLC25A46, ACAD9, SCRIB, MYCL, DNAI1, TMEM209, SSBP3, TP53I11, SOWAHC, GAS6, ATP6V1B2, MXD3, HS1BP3, CD55, ATF7IP2, DDIAS, H2BC9, SALL1, ADAM17, TOB1, NSUN7, TFIP11, SEMA5B, PNPLA8, PHF10, ZNF695, NEDD9, MYO19, MCU, HEY2, ZBTB48, TTC9, ZNF394, RIMKLB, VAMP5, ODR4, CMIP, DCAF16, ACBD5, SPAG5, DIDO1, PCDH1, MRAS, PARD3, PIP5K1A, PARD6B, AAK1, ATG4D, BTBD10, EME1, C8orf88, LRRC8B, PXN, BEND5, KDM2B, ACSF2, TP53BP1, CPTP, CDIN1, PIGG, CEPT1, CXCR4, SMYD4, DROSHA, MRPS24, MMP24, ST6GALNAC5, FTSJ1, CTSA, LMCD1, JMJD6, NUP85, FTO, NCOA2, PRKAR1B, TRMT1, SCLT1, MKRN2, PLPPR1, SEC24A, ZNRF3, MLX, CALHM6, GAREM1, ANO5, GOLM2, NEFL, GPRIN2, SPR, SLC26A6, SCGB3A2, EPPK1, TMEM51, PKDCC, KAT6B, GRINA, ZNF821, ZNF451, FBXO44, CTDSP1, SMAD1, TAF9B, CREBBP, MRPL30, CIMAP1D, EEF1AKMT1, MLYCD, IRAK1, TRIM16, SYTL1, TRPC4, C4orf33, KSR1, SHLD2, NBAS, SLC22A17, GPR137B, NOL8, ZNF282, RNF214, AXIN2, DOCK1, ASTE1, PRRT2, USP19, GPR137, ARFIP1, NFX1, C11orf24, CNTROB, PRDM5, B4GAT1, MIEF2, MAF, HEATR1, TAF2, RCOR3, CCND3, SUPT6H, ARHGEF17, AP3B2, DNAJB5, SYNRG, FOSL1, SLC35A1, GPC2, MED29, PLPP3, LRRC45, ERVMER34-1, SERP2, IRF7, BCL2L1, DDX56, ZNF692, HERPUD2, EIF2B4, DOC2A, ABHD13, TGFBI, RBM11, MGAT2, ELMOD3, CES2, NIN, RNF135, FKBP14, SLC35F3, UGGT2, CXorf38, GCFC2, MYO5C, KAT2A, APBA2, SLX1A, ACER3, GAA, TNS3, CHSY1, ACD, DNAL1, RUBCN, SFMBT1, CCDC74A, COL6A1, JAM2, ARHGAP21, SHTN1, ZNF626, ANKRD54, GDAP2, ATMIN, S100PBP, SLC15A4, UBAP1, POLR2A, ECHDC2, DMPK, NR2C2AP, PECR, EPS8, SENP5, CDR2, EDEM2, RMC1, ZNF19, NTM, BET1L, ELL2, TRAF5, BTAF1, C17orf100, GPATCH3, DSC2, NBPF1, ARHGAP12, EXOSC2, KHSRP, GFOD2, ARSB, KLF3, ATP11B, ZNF337, XPNPEP3, WDR27, PSMD9, PIK3CA, NOP14, DOCK3, VWDE, FBXO16, KLK10, PLAG1, DNAJB9, SLC1A6, JUP, POT1, PAH, DNAJC24, ERLIN2, PTK7, KCNS3, PIP4K2A, UBE2M, SNTB2, RAB15, PGGT1B, MGA, CEP290, SIK3, OMA1, PRTFDC1, LDAH, APEX2, RIPK2, SOCS7, ECD, NEK1, ERRFI1, SNX4, PCTP, XPNPEP1, ASCC1, KIF20A, CEP128, NECAP1, GRHL1, ARL6, SPA17, SCT, SLC25A42, NPHP1, PKN1, MAGIX, SLX4IP, FCGRT, TNIP2, ZNF454, GDF15, FUCA1, CSKMT, GABRA5, C1orf210, YKT6, INPP4A, ZBTB24, GALNT12, P4HTM, TMEM121B, COL4A5, HSPA12B, C3orf52, ETFRF1, SLC29A2, HSPA1B, UGT8, SEC22B, MSANTD4, SDC3, ZC3H7A, TMEM179B, DLGAP1, DDX25, MYL11, TTLL7, EFHC1, PDLIM4, CABIN1, USP6, ARHGEF9, PANX1, EFNB1, RAB23, ESYT3, GNPTG, CCNT1, MOAP1, CYB5R4, ERI1, TMEM108, ZYG11B, LOC102724594, ZNF486, ATF7, FOS, LAD1, TAF1A, RBM4B, STC2, LRG1, CEP68, TOMM70, AREL1, KPNA5, CHTF18, CCDC97, ADPGK, MB21D2, IFT88, EHBP1, SPTSSB, CD47, AVL9, CHST2, NEIL2, SHOC2, DDX19A, ABHD14A, TOR2A, CCNK, PALB2, SLC27A3, NABP1, LAMA1, POGLUT1, ZBED1, DES, MED14, ECRG4, NRDE2, RGP1, MPP1, SYNDIG1L, GDPD2, SLC25A10, RFFL, SIN3B, NAV1, MTCL1, NUDT12, NAB2, EPHA1, ANKHD1, KLF7, TRIM56, FOXP1, CNKSR1, LRRC40, AKAP7, PRRT3, TRIM41, INTS8, EPHA2, FER, NMI, CARNMT1, PCYOX1, PLXNB2, EAF2, RFWD3, DGCR8, TBL3, SCAP, SACS, NAPEPLD, CTTNBP2NL, AKAP10, TGFBR2, DYNLL2, BAK1, DLG1, ELAVL3, FECH, KRT7, NT5C2, PDE5A, TUBGCP4, CXCL6, AGAP4, APBB2, TASOR, ZNF416, XRCC4, DYNLT3, KDM7A, OCRL, SATB1, TSPAN15, TMEM181, PTPN13, KIF18A, CDK18, CENPT, EPHX2, EFHD2, R3HDM4, SSH3, CLP1, ADCK1, MDM2, PIP4P1, FKBP15, RASA2, QTMAN, CMTM4, ATL2, TRPC4AP, KLHDC4, VAMP3, PLAGL2, DIP2A, TENM3, ROBO1, DGCR2, NR1D2, NFIB, NAPG, WDR48, R3HDM2, SIN3A, LRP2, CHERP, STXBP3, NAAA, ZNF267, ARL5B, TAF8, MOCS3, PSMD5, COQ10B, TMEM107, ZNF573, ATAD2B, SLC2A8, VMO1, ALG13, SYT14, NCCRP1, KMT2C, SEL1L, MAPRE2, PICK1, ZSCAN32, CCDC126, SEL1L3, FGD1, SPOP, LIN7C, EPB41L3, UBP1, RPAP1, NODAL, ACTR5, SFXN5, KATNA1, LINGO1, CEP152, VPS16, EFNB3, PLEKHG4B, KANSL2, RGMA, SH3PXD2B, ZCCHC4, MTMR4, TMEM145, DAGLB, TRIOBP, ANLN, KIF3A, RNGTT, KMT5C, KPNA1, SLC20A1, ZNF571, GREB1, DDX23, POMGNT1, PBXIP1, FEM1B, JRK, CUL3, MOSPD1, STIL, CDC7, FAM53B, CYB5R2, KHDRBS3, ANKRD37, POLI, TBL2, PHYHD1, COMMD9, EXD3, FRZB, GMEB1, MPPED2, POM121C, RAD51D, VARS2, PCGF3, DAZAP2, WDR20, EPC2, DUSP9, CLDN12, KDM6A, UXS1, TSGA10IP, PHLDA2, PROCR, ZNF710, METTL16, SRPX, TRPM4, LMNA, CHMP7, CEP89, CAVIN1, VPS37B, ITCH, NT5DC3, TRIM2, CRIP3, AURKC, PGK1, PPIP5K2, RAPGEF1, ALDH16A1, TRIM73, FNIP1, VGF, GHDC, SOS1, FASTKD5, CDKN1C, VEGFB, SCRN1, UBXN11, ERC2, RND1, NUDT13, POLDIP3, RGS12, C1orf115, TNFRSF1A, TLE2, ANKMY2, TRMT1L, AKNA, ABCF3, CAPG, MAP7D1, REV3L, HTRA2, COQ10A, NFKB1, TMT1B, SGMS1, STX6, IGSF8, XXYLT1, ARMH4, MAPK14, MIOS, SIRT5, ZFHX2, SARDH, MADCAM1, PPP1R3B, DYNC2LI1, CBX2, PCDH11X, SPTLC2, STRN4, MCPH1, HELZ, NOTCH1, JAKMIP2, SUPT7L, KDF1, LGALSL, LDHA, PRKD2, ECE2, HS3ST5, TCEAL3, DCAF1, RABIF, LYSMD2, NPEPL1, CAMKMT, FAM120C, SUV39H1, DNAH9, BRCC3, FIG4, XYLT2, ARMC9, ING5, PUDP, ABCF2, HLA-DPA1, RIMS2, SAMD4B, NECAB3, TBCEL, TAF1B, CDCP1, ACOT4, GRPEL2, SULT1A1, RELCH, LRRK1, ATP23, FBXO28, KLHL28, ATAD2, SLITRK4, ATF3, TATDN3, LAMC3, GLB1L3, SCML2, PI4KB, TAMM41, CAMKK2, WIPF2, TAPBP, ITPRIPL1, MFSD6L, TRAPPC10, PTPN14, PTTG2, MAP3K11, NRXN1, STK16, TMUB2, AP1G1, DCAF8, RNF38, SLC6A8, MEPCE, GGA3, RYK, ARL13B, RALB, COPG2, C8orf58, DLG2, PPP1R14A, MTO1, MIER2, CYREN, XPR1, IRF2BP2, SLC19A1, PDGFRB, DGKZ, STEAP2, SH3BGR, LHX5, MEGF10, STMN3, FAM111B, TMEM39A, PSTK, YIPF1, RIMOC1, TSC22D3, L2HGDH, AIP, NADSYN1, ANKRD9, NEXMIF, YTHDC2, ORC1, HMGXB3, GALNT1, ANTXR1, TTC39B, CEP55, ZNF74, PHKB, CTDSPL2, NEK2, PML, GPRC5C, AGRN, NELL2, ZNF629, SEC24D, CTTNBP2, RPUSD1, DNAJC18, SOX5, ZNF561, ZNF689, ZNF320, ASB3, OSBPL2, COL17A1, PHAF1, MRNIP, SRF, PHKG1, ZNF430, GORASP1, MED8, PI4K2B, NPAT, SLC71A2, RANBP9, SNAPC2, TAF13, CYP2U1, BSPRY, NCKAP5L, CORO7, ZNF512, CDC27, AP3M2, COX19, ENPP1, RAB3GAP1, BRME1, KBTBD3, SUSD3, SORBS2, RECK, CACNA1B, GRIA4, PTGIS, CTHRC1, NFKBIL1, GINS1, GEMIN5, CYB5D2, CDKL2, POLR1B, LMBR1L, TXNDC16, LRRC14, SMG1, CORO1A, CFAP91, GLS2, SLC43A1, TNFAIP2, CCDC28A, KCNK6, FIGNL2, XRRA1, AGL, RBAK, QRICH1, NSUN2, NPAS1, SLC5A3, USP36, SLC35F1, PXK, PCGF1, RINT1, LIG1, RLF, ABR, SPAST, SLC2A13, MB, MOS, RTKN, TMEM50B, MYADM, MAGEH1, MFN2, MYOZ1, GPKOW, RGCC, UMAD1, YPEL1, ARFGAP3, LRRC3, ZNHIT2, TAOK3, REEP6, CCNT2, TRAPPC11, DACT3, RRAGC, WSB2, NHS
Column: mmc2.xlsx-DE_genes_in_SF_and_E8_2lines-1049_genes_up-regulated_in_WAB0450_E8

Genes (144): RAB4B, FAM234B, MYOZ3, MMP11, PPM1H, GPATCH3, SEC16B, CBX4, ATP8A1, ZBTB45, UST, LY75, PCSK9, ZNF264, SLC10A3, PRR19, SYT7, SLC29A3, CLPB, FSTL3, FRS3, MT2A, APOL2, PCSK5, MRTFB, RNF103, FRS2, MARK1, ZNF765, MEF2D, ZNF154, UNC13B, HLA-DRB1, PRTN3, ERO1B, HS3ST2, ADCY1, TMEM255A, RNF111, TEDC1, PCYT1A, GMPR, ZNF571, NFIC, SYNJ1, TIGD6, GNL3L, DOCK4, PACS1, XRRA1, NADSYN1, INPP5J, THBS1, CLDN15, PYGM, IKBKG, COL5A3, HOMEZ, KIF5A, KLRG2, FRAT2, ZNF213, MED23, GNPDA2, MOCOS, DYDC2, ARHGAP44, COG6, TAP1, MDP1, PTPDC1, TTC13, XRN1, GAL3ST4, ZSCAN1, THAP9, DHX34, PRNP, PRR15, TLE2, DEF6, MAP7D2, N4BP2L1, SPATA2, ZNF585A, MTCL2, ZXDB, C12orf60, JRKL, LEMD1, SS18L1, CAPN5, PROSER2, WDR25, FES, ALAD, TMEM65, SNX11, CERS1, ZNF236, ZNF582, VWA1, FOS, PRDM5, GDAP2, STOX1, INVS, SLITRK5, MUC3A, TMEM94, ATP8B1, CD44, BOLA2B, NMNAT2, ARHGAP4, ARHGAP9, SETD1B, SDE2, FAM86B1, BIVM, FGF11, MICB, PIGG, DLK1, PMEPA1, ZKSCAN4, AP4S1, RFX3, ITPR3, MSL2, ANO5, LFNG, STAR, NFKB1, IQCE, EGR1, SPACA6, F3, RFLNA, ANKRD36B, SGK3, USP6NL, CDKL3, MAP3K1
Column: mmc2.xlsx-DE_genes_in_SF_and_E8_2lines-179_genes_up-regulated_in_WAB0069_SF

Genes (435): ATP7B, CTBS, SLC39A9, C1orf94, PTCH1, ZNF513, ZBTB1, ENOX2, CEP295, C6orf47, EPB41L1, NHSL1, DCBLD1, CD7, RCOR2, ELK1, TRPC1, B3GNT5, TSPYL5, CLC, TMEM108, HAUS3, FGF19, MEIOC, FNDC3B, ZNF548, FRY, LRRC2, PTPRK, TBX6, SPSB4, FANCB, TCHP, TPP1, TJP3, SYP, MAF, CDH6, TUBE1, RAD52, ZNF618, ANKS1A, FAM117A, ZNF607, TSC1, THEM4, EARS2, SLC49A3, TRAF3, C11orf71, PLS1, EPDR1, FBH1, PI4KA, SLC30A6, SH3RF1, PSMB9, MAGEL2, SCLT1, DCAF17, MSL3, DGCR8, SLFN13, STAP2, TRMT9B, ZNF530, TTLL3, MICAL1, FBXL19, SCARF1, RTTN, FZD6, CFAP96, EFNB3, TMEM267, SLC35E4, CYB5R1, LRRC45, SEC24C, TMEM37, ENO3, MARVELD2, INTS1, ADAM22, FAM185A, FAM184B, TNNT2, KREMEN2, GPRASP2, EFHC2, CASD1, ACVR2A, GABRA5, GDPD2, ZNF189, SOS1, ARAF, ABITRAM, SLC7A1, ZFPM1, SH2D3A, SLC38A5, PAQR3, PALM3, GREB1, MFAP4, MSRA, DNAJC16, BLTP2, ATOSB, EFCAB10, SLC20A2, ELMOD2, SLC25A53, RORB, VEPH1, CCNF, TTC33, C11orf68, PIGO, ZNF672, KHDRBS2, RFFL, FOXRED2, CWF19L1, ZFTA, KCNN1, ADGRL3, SLC35G1, LYSMD2, ULK3, TMEM145, BRAF, JAM2, SF3A2, ITGA2B, RWDD2A, CLASP1, MYPOP, SHROOM2, CPE, OSBPL11, ZNF286A, CES4A, PINK1, PDE6B, SHCBP1, RUSF1, MFAP5, UGT3A2, EEPD1, CLK4, ABAT, EFNA1, DOCK6, FBN3, IGFBP4, IPO13, VWDE, CA7, HLA-DOA, TRIL, ABCC4, PLPP6, TUB, ARHGEF16, IL17RD, MED17, TOM1, PPP1R37, STARD10, SLFN12, SUSD4, OTUD3, RSPH3, PRPF40B, GRAMD1B, PIP5KL1, SHANK2, UVSSA, ST6GALNAC3, MATN4, GABARAP, NEK8, C8orf34, DNAAF4, OLFML2B, NLRP2, NID1, SARNP, LMAN2L, ZNF251, ANKRD49, ECE1, ZNF468, PHLDB2, DIS3L, SREBF1, EME1, PRRG3, CTXN1, POGLUT2, SBSPON, TRIML2, LRP10, SELENBP1, SYTL1, TTLL7, PDP2, RBP7, TAB3, BTBD2, SKA1, GGT7, SLC39A13, PDGFC, NDRG2, SOCS3, TK2, ARB2A, SKIDA1, ST6GALNAC4, STAT5B, SUGCT, BIK, KLHL21, PIGV, DMRTA1, EPHX1, ARHGAP21, CASP2, TMEM35A, SAXO6, SAP30L, ABHD13, PPFIBP2, LMO3, ZNF695, TRAPPC12, LAMA2, B4GALT2, ZNF28, RIC8B, MAZ, TAFA3, SLC25A42, FAM114A2, DOCK1, ANGEL2, PRPF3, ZCCHC4, FAM193B, CACHD1, TMEM135, HSD11B2, PIGQ, RCBTB1, CCNE1, FAIM, PLEKHO2, NOL3, TCL1B, MGAT4B, MFSD6, ID4, PLEKHF2, PTPN18, SLC25A21, IP6K1, AHSP, H3C10, PLXNA1, DAW1, TWIST2, TUBB4A, EVA1A, SLC35A2, CLTCL1, B4GALT1, SLC25A19, NAAA, TRAF5, EIF5A2, TSLIG3C, DENND4B, U2AF1L4, MPP2, THAP6, TMEM87B, PLEKHB1, ERLIN1, MAST2, GPSM2, SCML2, MISO1, TMEM182, BORCS7, PABPC3, EPHA2, NETO2, BMERB1, PPP1R15A, TEKT2, RINL, NPLOC4, TTC8, ZNF284, POLE2, PIPOX, EXOC3, TMEM178A, ZSWIM4, TMT1A, BFSP1, VTI1A, PPM1F, SOX5, TMEM131, SFMBT1, VASN, PARP6, H4C11, ZNF516, TBC1D14, ARHGAP42, CGN, AVL9, ZNF212, ZNF614, CCDC88B, RFX1, CDC14B, SMIM13, SLC26A2, BCL2L10, RNF207, ZNF605, GNA13, FZD9, C1orf50, NKD1, CCDC71L, DNAJC24, TMEM151A, TDRKH, RHOF, SLC4A8, CIAO3, MVP, IRX2, ST3GAL6, MEGF8, MAP3K4, ATP8B3, IGF2R, IL17RA, NAA40, HERC1, PEAK1, UNC13A, CEP162, SIL1, SSTR2, ETFDH, RALGAPA1, OTUD5, SLAIN1, FLCN, DDAH1, MOB3A, DPYSL4, FAM174A, ZNF396, LDHC, APPL2, PRKAG2, ZNF592, CSPP1, CALN1, HINT3, PFKFB2, SULF2, GTF2IRD1, EPPK1, TTC21B, TTI1, PPP1R12B, TSPYL4, FAM135A, MARF1, TESC, RFTN2, LMTK3, LYSMD1, SYDE2, ZBTB10, SRRM3, DOLPP1, ERCC6L, ZNF726, FAM228B, ST7L, TAF5L, IQCK, MYLK, EPB41L4A, PKN1, ALOX12, DGAT1, MINDY1, GPR153, SLC7A11, PRKAR2B, NXPE3, L2HGDH, HELQ, TMEM51, EXOC2, MOGS, NTM, TXNDC11, ZFAND2A, ZSCAN2, LIFR, GDF3, CAND2, STK39, DARS2, KLHL36, TMEM263, CHST13, CRAMP1, IFITM1, HLA-DPA1, ZNF273
Column: mmc2.xlsx-DE_genes_in_SF_and_E8_2lines-484_genes_up-regulated_in_WAB0069_E8

Genes (62): PFKFB2, SDC2, TCF3, PRDM14, LEFTY2, UTF1, DNMT3B, SCT, DPPA3, IFITM2, KLF5, TFCP2L1, IFITM1, GRB7, SEMA3A, POU3F1, ZFP42, PODXL, CHST13, FICD, TCL1B, GAL, CXCL5, NODAL, NOG, OTX2, SFRP2, ATP8A1, CRABP2, FOXD3, TRIM22, PTEN, NR6A1, GBX2, REST, ZNF571, LCK, IL6ST, LEFTY1, IDO1, BRIX1, DPPA5, CDH1, SALL4, TMEM35A, LIFR, DOP1A, TCL1A, NR5A2, KLF4, DPPA2, FPGT, POU5F1, GDF3, HESX1, SOX2, THAP11, NANOG, FGF4, COMMD3, CD7, KIT
Column: mmc6.xlsx-Table_S6_Percent_Positive-Table_S5_Percent_of_cells_expressing_known_pluripotency_markers_split_by_subpopulations
Caption: each of the WAB0450_SF, WAB0450_E8, WAB0069_E8, and WAB0069_SF samples (Figures S7–S9, Tables S4 and **S5**)  Table S5. Percent Positive Cells by Subpopulations, Related to Figures 3 and S7–S9

Genes (586): RBBP4, MRPL45, CRABP2, MOB4, AHSA1, GGPS1, EIF4G1, TMED2, NCOR1, ST13, PHAX, RSF1, AP3S1, ISCA1, C11orf58, IGF2BP3, CHMP2B, MPST, MTA3, TIMP1, RPL17, SLTM, ILF3, MIF, IFT27, ATP6V0E1, CXADR, CAMTA1, UROS, RARRES2, KPNB1, SRRM2, ANKRD11, SF1, CTSD, TOMM20, CAPZA2, FBLN1, OARD1, ZFP36L1, SINHCAF, PTMA, COA8, LTA4H, GNAS, GDI2, EIF5B, MCUR1, MRPS9, USP44, PAIP2, MFGE8, CDC42, VAPA, WSB1, RRP1B, HSPA4, SET, LAGE3, DDX18, EIF1B, RBM39, PMF1, RPLP1, SMIM19, UBE2E3, LAMTOR1, ALDH9A1, DDX17, UBE2D3, NONO, SUMO2, NMU, PNN, TMSB4X, SMARCE1, MORF4L2, PGP, CTNNAL1, ASPM, ZCRB1, ARG2, RFC1, ZNF207, ETF1, WDR18, AK6, EIF3A, TDRP, YWHAZ, CANX, CELF1, RPL18A, RPL37, PMAIP1, IMPDH2, CCNG1, WDR45B, PPA2, PRKDC, SMIM20, PTGR1, RPL13A, DPPA4, UQCR10, HLTF, ARPC1A, G3BP2, CTSC, RAB4A, BNIP3, SLC39A10, ARL6IP6, TATDN1, UFC1, CD164, IGFBP2, CLPP, FKBP1B, WDR54, PSENEN, BCCIP, SNW1, CCDC90B, MRPL17, EIF3D, CPNE1, OST4, CKB, YIPF3, PDCD10, GAR1, MRPS18B, KDM5B, DDAH2, DMAC1, PTTG1IP, EIF4B, CHD4, DDX5, IGF2BP2, KRT19, NAP1L1, TMEM167A, SLC38A1, RPL23A, TRAPPC6A, OCIAD1, SCG5, HADHB, PPIE, SLX9, UBXN4, IGBP1, STMP1, CALR, CARHSP1, XPO1, HCFC1R1, SMIM26, GLUL, PNRC2, ZNF770, RPN2, GNAI2, CAPRIN1, ARL6IP1, NBEAL1, CEBPZ, UPF3A, BBX, LCMT1, RTN3, ZNF22, SUPT16H, TMEM14C, RBM26, CIRBP, MLF1, POLR1D, HMGXB4, NIPSNAP1, CIAO2A, TMEM256, MYG1, KATNBL1, BAZ1B, ACTL6A, C1orf122, CWC27, GMPR2, SAT1, AP1S2, PRXL2A, RPL39, RPS15A, CCAR1, ACAT1, USO1, OXA1L, MPHOSPH6, TSPAN6, SMC3, SMIM30, ARF1, ENAH, PTMS, ESF1, IER2, CALM3, TMEM165, RPF2, U2SURP, BPTF, UQCC2, HSPB1, BOD1, RRAS2, NAA15, ENOPH1, NDUFV2, AGTRAP, NAMPT, RSL24D1, ITGB1, SLC39A1, CEP57, TIMM9, IPO5, HTATSF1, BNIP3L, MED28, USP48, QPRT, SEC63, UTP18, HNRNPA1, PSMD4, ZC3H13, PPDPF, CSNK2A1, YIPF6, TMEM123, MARCKS, TMPO, ATRAID, GMPS, TMEM230, HADHA, JMJD1C, ECI2, SLC25A6, CNMD, RPL7L1, IP6K2, RNF130, TNNI3, KRAS, HNRNPUL1, PAIP1, TFAM, PPP4R2, DNMT3B, MZT2A, COX7A2L, HSP90AB1, SF3B2, RPL35A, SLC16A1, MYL6B, APOE, NAE1, THOC3, LMAN1, CD24, TMEM134, CBX5, XBP1, YWHAE, PGM1, SNRPD2, SDCBP, USP9X, ZNF581, HNRNPC, ARL6IP4, MAP2K1, THYN1, SMC1A, NAPRT, CTNNA1, NOP53, B2M, RPS20, UBXN1, PSMG2, GNL3, EI24, CMTM6, HOOK2, NR6A1, NME3, PHF20, DYNLRB1, RPL36A, DNAJC7, SON, TMA16, BRD3, CSDE1, IPO7, METAP2, JADE1, RSL1D1, SAT2, DNAJB6, HELLS, KIF5B, ELP2, NDUFA5, ARGLU1, MRPL10, RPAIN, KHDRBS1, RBPJ, MAD2L2, DESI2, CDC5L, USP1, SRRM1, RAD21, RPL41, SPG21, PPP1CC, RTF1, RPL37A, RARS1, PAPOLA, MYH10, RPP30, MRPS35, CNIH1, LSM14A, MDK, NUCLEOLIN, CWC15, PFDN1, GTPBP4, SEMA6A, AKR1A1, WDR33, SNX5, ADSS2, CTSV, CCNC, RPS14, RPS29, BASP1, GLG1, IMP3, SOX2, FAM162A, NPC2, GPBP1, PMPCB, TAF1D, EIF2A, LTAP1, RBMX, EIF4H, NSD1, IFITM3, MTF2, MAGEF1, RPS8, PDLIM2, CCNB1IP1, VTI1B, BCAT1, ATOX1, ESD, RAB2A, RPLP0, PNISR, EIF2S3, RNF5, PSAP, UBA2, LIN28A, DARS1, CALU, PCNP, AKIRIN1, PSIP1, LUC7L3, TMX1, RPS28, SMARCC1, DNAJC2, MT-ND6, GTF2I, EEF1A1, PRRC2C, NACA2, TPR, SLC25A36, NDUFS4, ETFA, DNPH1, SSU72, IDH3B, PABPC1, FGFBP3, SECISBP2, MSH6, LARS1, CBX1, NOB1, NUCKS1, RPS25, COMMD2, LSM8, ECH1, LARP1, AKAP12, SERF2, RPS27, CHD9, PFKL, C1orf35, TPM1, TMEM219, PHF14, RSRC2, MRPL44, SUCLG2, LYPLA1, KDELR1, PPT1, BRD2, CFDP1, SYAP1, PAWR, GPR160, NDUFA13, COQ5, ITM2B, EIF4A2, RDX, RAB10, CNN3, KNOP1, FTL, EIF3H, PPIG, APLP2, SNX3, HEBP1, RPS19, ARMC10, EIF3E, YTHDF2, GPX4, TERF1, MYDGF, TCEA1, TMEM59, TAF9, SFRP1, HNRNPU, PPM1G, TMSB15A, RPS13, DEK, MRPL57, SH3BGRL3, POLR2C, RCN1, CD63, ANP32E, COX11, ARLN, SMS, CCNI, RTN4, UBE2G1, CLTC, EID1, RCN2, GRSF1, MAP1LC3B, ATP6V1D, CD320, DNAJA2, CMC1, RPA1, RNF181, PRKRA, MRPL33, PLA2G12A, RPA2, AP1M2, N4BP2L2, PRKCI, FXR1, SUDS3, CNIH4, UPF3B, APP, RPL34, CDCA7L, RABGGTB, ZFR, SURF4, JARID2, PERP, GCA, KTN1, TAF7, RIF1, CAMLG, DIAPH2, NIPSNAP2, PFDN5, FNTA, PARP1, SNX6, RPL21, SSR2, SEPTIN7, RPL31, RALBP1, BCKDK, SLC2A3, CCND1, COX7C, PAPSS1, ZNF281, CRIPTO, RPL24, VBP1, MTIF3, METTL9, CNOT7, SPAG7, GJA1, LY6E, TCERG1, NSL1, SF3B1, NFE2L3, PFDN4, TNNT1, PHIP, ZFAND6, ZMYND8, SMARCA5, EIF4A1, C17orf75, AKAP8L, RAD23B, COMMD6, SVBP, VCL, CSNK1A1, INO80C, SAP18, KDM1A, SRSF11, TMEM50A, SH3BGRL, FGFR1, ABI2, PSMA1, DDIT4, TPM4, UGP2, HDHD5, HIGD2A, RAB1A, PODXL, TSG101, CPSF6, ATRX, NUDCD2, RBIS
Column: mmc7.xlsx-TableS6_GeneMarkers_txt-GenesHighestInCluster1
Caption: cells in subpopulation 3, which are more primed to differentiation (5%–23%, Tables S3 and **S6**)  Table S6. Pathway Enrichment and Gene Markers, Related to Figures 3 and S7–S9

Genes (99): CHMP2A, ARPP19, DDX17, KDM5B, CENPH, ANP32E, YWHAZ, AKIRIN1, LYPLA1, EIF4A2, TOMM20, SFRP1, MARCKS, TAF1D, KPNB1, PMAIP1, KNOP1, QPRT, PPDPF, SET, HNRNPU, MIF, SUMO3, BASP1, SLC2A3, KRAS, RBPMS, CDCA7L, TMSB4X, FKBP8, PTMA, SRRM1, LUC7L3, CCNG1, ARLN, CXADR, RPS27, MYH10, UBA2, TMSB15A, B2M, APLP2, GTF2H5, ZCRB1, RBMX, CAMTA1, BBLN, MYL6B, ILF3, POLR1D, USP44, LTAP1, PNN, PRXL2A, ALKBH7, PPP1CC, MDK, EIF4B, UGP2, VKORC1, HELLS, NONO, TCEA1, CHD4, DPPA4, AP3S1, KLHDC2, CCNI, EIF3A, HIGD2A, CNN3, PNISR, CSDE1, BNIP3, SNRPD2, MND1, SMARCA5, PODXL, TNNT1, ARGLU1, MFGE8, CFDP1, MTA3, CD24, MZT2B, IFITM2, RBM39, MTF2, SINHCAF, PRRC2C, HSPB1, YWHAE, SH3BGRL3, RPL31, RPL36A, CCNB1IP1, PTMS, FAM162A, UQCC2
Column: mmc7.xlsx-TableS6_GeneMarkers_txt-GenesHighestInCluster2
Caption: cells in subpopulation 3, which are more primed to differentiation (5%–23%, Tables S3 and **S6**)  Table S6. Pathway Enrichment and Gene Markers, Related to Figures 3 and S7–S9

Paper: PMC6135898 (part 1 of 2)
